Paper: PMC11063319
Gene lists read by software from the paper's tables and supplementary files (Rummagene). Names were converted to human gene symbols, whatever the organism studied; row order is not kept.

Column: Table1.xlsx-TABLE_S1-Unnamed_1; Table1.xlsx-TABLE_S3-TABLE_S3_The_expression_level_of_methylation_driven_genes_of_the_pollen_season
Genes (9): AHNAK, FBP1, GTSF1, NAPRT, NRCAM, ORMDL3, RASSF1, SP140, TGFBR2

Column: Table1.xlsx-TABLE_S2-Unnamed_1; Table1.xlsx-TABLE_S4-TABLE_S4_The_expression_level_of_methylation_driven_genes_of_the_non-pollen_season
Genes (16): CCR5, FBP1, FRAT1, IL18R1, IL2RA, LY86, NAPRT, NFIL3, NRCAM, SGK1, SLC15A3, SP140, SPI1, SPRY1, THRA, TNFRSF4

Column: Table1.xlsx-TABLE_S11-Unnamed_1
Genes (175): ABCC10, ACTR3C, ADAMTS18, ALDH18A1, AMTN, APOA1, AQP11, ASIC5, ATF2, ATP5MG, BICRAL, BLZF1, BOD1L1, BOLA3, BRICD5, C16orf89, C3orf80, CASP1, CCDC92, CD300LD, CD52, CDK9, CGRRF1, CIB1, CKM, CLCN6, CNOT10, COL4A6, COX7A2, CPB2, CPO, CPT1A, CREG2, CRYAA, DAPK2, DDX18, DEMA1, DERL2, DGCR2, DTX4, DUSP18, DUSP4, E2F8, ELAPOR1, EVI2B, EVI5, FBN1, FCAR, FCGBP, FHIP1B, FHL1, GALE, GCLC, GDPD2, GLG1, GOLGA1, GPR137, GRIP2, GRP, H1-4, H2AJ, HDAC1, HIF1A, IDE, IKBKG, IL1A, IRGM, ITPA, KAT6A, KATNIP, KBTBD8, KLRB1, KRTAP20-1, LEMD2, LMOD3, LORICRIN, LRRC28, MAGT1, MAN1B1, MATN1, MEF2A, MEX3B, MKLN1, MPZL3, NDUFB9, NDUFS1, NET1, NMNAT3, NT5DC3, NUBPL, OC90, ODR4, OR14J1, OST4, PALMD, PCP4, PDK3, PDLIM5, PFKL, PIK3CB, PIP4K2A, PLXNA3, POLE4, POLR2G, POLR3GL, PPFIA4, PPIB, PPP5C, PRR29, PSMD11, RAB3GAP2, RAET1G, RCCD1, RHBDL1, RPL24, RPL36, RPLP2, S100A13, SCAMP1, SEC22C, SEC61G, SEL1L3, SEPTIN2, SGSH, SHISA8, SLC10A4, SLC2A12, SLC35D2, SLC37A1, SLC6A9, SLC75A1, SNRPB, SNTB2, SOD1, SORBS2, SP110, SRSF2, SS18L2, SSTR2, SSUH2, STK38, STX8, STYX, SURF6, SYT15, TAS2R31, TCEAL3, TCEAL4, TDRD1, TFG, TMBIM6, TMEM205, TMEM64, TOP3A, TRAK2, TRIM40, TRIQK, TUBA4A, TUBB4B, UHMK1, USP33, VCAM1, VPS4A, WNT7A, XPO7, YTHDF2, ZCCHC17, ZNF14, ZNF281, ZNF622, ZNF644, ZNF667, ZNF717, ZNF75A, ZNF831
